Paper: PMC12006041
Gene lists read by software from the paper's tables and supplementary files (Rummagene). Names were converted to human gene symbols, whatever the organism studied; row order is not kept.

Column: Table1.xlsx-Supplementary_Table_1_DEG-gene
Genes (732): ABI3, ABLIM1, ABRACL, ACAT1, ACOT7, ACTB, ACTG1, ACTN1, ACTN4, ACTR3, ADA, ADAM19, ADGRE5, ADGRG1, ADK, ADSL, ADTRP, AHNAK, AIRE, ALOX5AP, ANP32E, ANXA1, ANXA2, ANXA5, AOAH, APOBEC3C, APOBEC3G, AQP3, ARAP2, ARHGAP11A, ARHGAP15, ARHGDIB, ARID5B, ARL6IP1, ARPC1B, ARPC2, ARPC5, ASCL2, ASF1B, ASPM, ATAD2, ATAD5, ATM, ATP2B1, ATP2B4, ATP5F1A, ATP5F1B, ATP5MC3, AURKA, AURKB, BACC1, BAK1, BARD1, BATF, BAX, BAZ1B, BCL2, BCL2L12, BHLHE40, BIRC3, BIRC5, BLVRA, BRCA1, BRCA2, BST2, BTG2, BUB1, C11orf21, C12orf75, C1QBP, C1orf162, C1orf21, C21orf58, CACYBP, CALR, CAMK4, CAP1, CAPG, CARHSP1, CAST, CBLB, CCDC167, CCDC18, CCDC34, CCDC50, CCL3, CCL4, CCL5, CCNA2, CCNB1, CCNB2, CCND2, CCNF, CCR10, CCR4, CCR6, CCR7, CCT2, CCT5, CCT6A, CD27, CD28, CD38, CD52, CD55, CD58, CD59, CD69, CD7, CD74, CD82, CD99, CDC20, CDC25B, CDC6, CDCA2, CDCA5, CDCA7, CDCA7L, CDCA8, CDK1, CDK2AP2, CDK6, CDKN1A, CDKN2A, CDKN3, CDT1, CENPA, CENPE, CENPF, CENPH, CENPK, CENPM, CENPN, CENPP, CENPU, CENPW, CEP55, CEP78, CFL1, CHAF1A, CHAF1B, CHCHD2, CHEK1, CHST12, CIP2A, CISD1, CISH, CITED2, CKAP2, CKAP2L, CKAP5, CKS1B, CKS2, CLDND1, CLIC1, CLIC3, CLSPN, CLTA, CLU, CMC1, CMPK2, CMTM6, CNN2, CORO1A, CORO1B, COTL1, COX5A, COX6A1, COX8A, CRIP1, CRIP2, CSRNP1, CST7, CTLA4, CTNNAL1, CTSC, CTSH, CTSW, CX3CR1, CXCR3, CXCR4, CYC1, CYCS, DCTPP1, DDIT4, DDX39A, DDX60, DECR1, DEK, DEPDC1B, DHFR, DIAPH1, DIAPH3, DLGAP5, DNAJA1, DNAJB1, DNAJC1, DNAJC9, DOK2, DSCC1, DTL, DTYMK, DUSP1, DUSP2, DUSP4, DUT, DYNLL1, EBNA1BP2, EDA, EEF2, EFHD2, EIF2AK2, EIF2S2, EIF3A, EIF4A3, EIF4EBP1, EIF4G1, EMP3, ENO1, EPSTI1, ERH, ERN1, ESCO2, EZH2, EZR, F2R, F5, FABP5, FAM111B, FAM13A, FANCI, FAS, FBXO5, FCGR3A, FCMR, FCRL3, FCRL6, FEN1, FGFBP2, FGR, FHIP2A, FKBP11, FKBP1A, FKBP5, FLNA, FOS, FOSB, FOXM1, FOXP1, FOXP3, FUT7, FYB1, FYN, GADD45B, GALM, GAPDH, GATA3, GBP1, GBP2, GBP4, GBP5, GDE1, GGCT, GGH, GIMAP4, GINS2, GLIPR1, GLIPR2, GLRX, GLRX3, GLUL, GMNN, GNAI2, GNG5, GNLY, GPI, GPR183, GSTP1, GTF3C6, GZMA, GZMB, GZMH, GZMK, GZMM, HBA1, HBA2, HCST, HELLS, HERC5, HERPUD1, HLA-DMA, HLA-DPA1, HLA-DPB1, HLA-DQA1, HLA-DQB1, HLA-DRA, HLA-DRB1, HLA-DRB5, HMGA1, HMGB1, HMGB2, HMGB3, HMGN2, HMMR, HNRNPA2B1, HNRNPA3, HNRNPAB, HNRNPD, HNRNPF, HNRNPLL, HOPX, HPGD, HPRT1, HSP90AA1, HSPA5, HSPD1, HSPE1, HSPH1, ICOS, ID2, IDH2, IDS, IER2, IFI16, IFI27, IFI27L1, IFI35, IFI44, IFI44L, IFI6, IFIT1, IFIT3, IFITM1, IFITM2, IFITM3, IFNGR2, IKZF2, IKZF3, IL10RA, IL2RA, IL2RB, IL32, IL6ST, IL7R, INCENP, INPP4B, IQGAP2, IRF1, IRF7, ISG15, ISG20, ITGA4, ITGA6, ITGAL, ITGB1, ITGB2, ITM2A, JPT1, JUN, JUNB, KIF11, KIF14, KIF15, KIF20B, KIF22, KIF23, KIF2C, KIF4A, KIFC1, KLF6, KLRB1, KLRD1, KLRF1, KLRG1, KLRK1, KNL1, KPNA2, KRT1, LAG3, LAP3, LCP1, LDHA, LEF1, LGALS1, LGALS3, LGALS9, LIME1, LIMS1, LMNA, LMNB1, LMO4, LPAR6, LRR1, LRRFIP1, LSM4, LSP1, LTB, LY6E, LYAR, MACF1, MAD2L1, MAL, MAP3K8, MATK, MCL1, MCM2, MCM3, MCM4, MCM5, MCM6, MCM7, MCTP2, MCUR1, MELK, MIS18BP1, MKI67, MLLT3, MND1, MRPL10, MRPL27, MRPL37, MRPL51, MSH6, MSN, MT1E, MT1X, MT2A, MTCH2, MTHFD1, MTHFD2, MX1, MX2, MXD3, MYADM, MYC, MYH9, MYL6, MYL6B, MYO1F, MYO1G, NASP, NCAPD2, NCAPD3, NCAPG, NCAPG2, NCAPH, NCF4, NCOR2, NDC80, NDUFB3, NEFL, NELL2, NFKBIA, NFKBIZ, NHERF1, NICOL1, NKG7, NME1, NME2, NOSIP, NPDC1, NSD2, NSG1, NUDT1, NUDT5, NUF2, NUP37, NUSAP1, OAS1, OAS2, OAS3, OASL, OPTN, ORC6, PAG1, PAICS, PARP1, PARP8, PARP9, PARVB, PASK, PCBD1, PCED1B, PCLAF, PCNA, PCNT, PDCD1, PDE4D, PDIA6, PELI1, PFKL, PFN1, PGAM1, PHF19, PHPT1, PI16, PIM1, PIM2, PKM, PLAC8, PLEK, PLK1, PLP2, PLSCR1, PMAIP1, PNP, POC1A, POLD3, POMP, PPIA, PPIF, PPP1CA, PPP1R15A, PPP2R5C, PRC1, PRDM1, PRDX1, PRDX3, PRELID1, PRF1, PRKDC, PSMA2, PSMA3, PSMA4, PSMA5, PSMB2, PSMB3, PSMB8, PSMB9, PSME2, PTGDR, PTGDR2, PTGER2, PTGER4, PTTG1, RAB11FIP1, RAB27A, RACGAP1, RAD51, RAD51AP1, RAN, RANBP1, RBBP8, RBX1, RCBTB2, RFC4, RFC5, RGCC, RGS1, RHOC, RILPL2, RNASEH2A, RNF19A, RNF213, RORA, RPA3, RPL22L1, RPL26L1, RPL34, RPL39L, RPL4, RPLP0, RPS27, RPS27L, RPS29, RRBP1, RRM1, RRM2, RSAD2, RTKN2, RUNX3, S100A10, S100A11, S100A4, S100A6, S1PR4, S1PR5, SAC3D1, SAMD3, SAMD9L, SAMHD1, SAT1, SATB1, SCML4, SDF2L1, SEC61B, SELL, SEM1, SERINC5, SESN3, SET, SFPQ, SGO1, SGO2, SH2D1A, SH2D2A, SH3BGRL3, SHCBP1, SHMT2, SIT1, SKAP1, SLAMF7, SLBP, SLC1A5, SLC25A3, SLC25A5, SLC2A3, SLC40A1, SLC43A3, SLF1, SMC1A, SMC2, SMC3, SMC4, SMC6, SMS, SNED1, SNRNP25, SNRPB, SNRPD1, SNRPE, SNRPG, SOCS2, SOCS3, SPATS2L, SPC24, SPN, SPON2, SPTAN1, SPTBN1, SRGN, SRSF2, SRSF3, STAM, STAT1, STAT4, STMN1, STOM, SUB1, SYNE1, SYNE2, SYTL3, TAGAP, TAGLN2, TALDO1, TAP1, TBX21, TCF7, TENT5C, TESC, TESPA1, TFDP1, THEMIS, TIGIT, TIMELESS, TIMM10, TIMM8B, TIMP1, TIPIN, TK1, TLN1, TMIGD2, TMPO, TNFAIP3, TNFRSF18, TNFRSF1B, TNFRSF4, TNFSF10, TOB1, TOP2A, TOPBP1, TOX, TPI1, TPM4, TPR, TPST2, TPT1, TPX2, TRABD2A, TRADD, TRIB2, TRIP13, TROAP, TSC22D3, TSHZ2, TSPAN5, TTC16, TTC38, TTC39C, TTF2, TTN, TUBA1A, TUBA1B, TUBA1C, TUBA4A, TUBB, TUBB4B, TUBG1, TXK, TXN, TXNDC17, TXNIP, TYMP, TYMS, TYROBP, UBE2C, UBE2S, UBE2T, UCK2, UCP2, UHRF1, UNG, UQCC2, USP1, USP10, USP15, USP46, VDAC1, VIM, WDR1, XAF1, YBX1, YWHAE, YWHAH, YWHAQ, ZEB2, ZFP36, ZFP36L1, ZFP36L2, ZWINT, ZYX
